Source: Rummagene, which extracts columns of genes from supplementary tables. Genes are given as human symbols even where the study used another organism, and not in the table's order.

Genes (39): ACSL5 AKT1 ANXA2 ANXA3 ANXA4 APRT ARPC2 ATP5MK BSG CALM2 CAPG CCT2 CCT5 CCT6A CDH1 CORO1B COX6A1 COX8A CPTP CST3 DAP DBI EIF3H ELF3 ENO1 EZR FAU FKBP4 GSTO1 H3-3B HMGN1 HNF4A HNRNPU IDH1 KRT19 LAMP1 LASP1 LGALS3BP LGALS4
Column: elife-92559-fig4-data1.xlsx-Sheet1-Figure_4_-source_data_1_Top_up-_or_down-regulated_genes_in_murine_KPC_STAT3_KO_or_SMAD4_KO_cells_derived_from_RNA-Seq

Genes (19): MLF2 MUC1 NUCLEOLIN PGK1 PSMB4 PTGES3 S100A6 SLC25A1 SLC25A5 SNRPE TAGLN2 TECR TKT TLE5 TMBIM6 TSPAN8 TUBB4B VASP YWHAZ
Column: elife-92559-fig4-data1.xlsx-Sheet1-Unnamed_1

Genes (40): ABR ADAMTS9 AFAP1 ATP9A CBLN1 CDK20 COL7A1 COQ3 CRLF1 DBN1 ECE2 EIF3A EMB ENG FAXC FN1 FOXRED2 FST GAB2 GPLD1 ID3 IL13RA1 IL6R IRAK3 KIF3C LONRF3 MAP3K6 PREX1 RTTN SCARF2 SNAI1 SORCS2 SPARC SPTB SSPN TAGLN TUBA1A VCAN VIM ZEB2
Column: elife-92559-fig4-data1.xlsx-Sheet1-Unnamed_2

Genes (44): ABCA1 ABCG1 ACSL6 ADAM19 ADAMTS7 ADAMTSL3 AKAP6 AXIN2 C1QTNF1 CHST3 CLDN3 CMTM3 CNTLN COL12A1 COL5A3 COL8A1 CPQ CSDC2 CSGALNACT1 CTHRC1 CYP7B1 DENND2A DKK2 EMB EPCAM EPHB6 FAM110B FAT4 FGFR1 FSTL3 FUT4 GAS1 GLI3 GPER1 GPR153 GPX8 ID3 IFITM3 IL1RAP ISG15 LPAR4 LPL LRRK2 MEGF10
Column: elife-92559-fig4-data1.xlsx-Sheet1-Unnamed_3

Genes (42): MFAP3L MGST1 MST1R MXRA8 NELL2 NFKBID NPAS3 NTN1 OLFML2A PALM3 PCDH18 PCDH19 PCDHB5 PCYT1B PDE9A PDGFRL PENK PLA2G7 PLCB4 PLCL1 PRKD1 RASGRP3 RCN1 RGS2 RHOJ SATB1 SEMA3A SERPINE2 SERTAD4 SLC7A2 SLITRK5 SPON2 STING1 STRA6 TBC1D9 TENM3 TGFB3 TNC TRPV4 TSPAN13 UST VEGFC
Column: elife-92559-fig4-data1.xlsx-Sheet1-Unnamed_4

Genes (44): ABCC3 ADAP1 ADCY1 ADORA1 AIFM3 ALDH1L1 ALPL ANKS4B ANXA10 ATP4A ATP6V1B1 ATP7B AVIL B4GALNT3 BCL11B CAMKV CAMSAP3 CBFA2T3 CD274 CDHR2 CDKN1C CHST15 CKB CLCA4 CLDN2 CLDN6 CLDN7 CLIC6 CRB3 CTSE DCDC2 DDC DEGS2 DENND1C DIO3 DLL1 DMBT1 DSG2 ELMO3 ENTPD2 EPS8L3 ERBB3 ESPN EXTL1
Column: elife-92559-fig4-data1.xlsx-Sheet1-Unnamed_5

Genes (43): FCGR3B FCHO1 FFAR4 GATA5 GCNT3 GDA GJB2 GLT1D1 HOMER2 HPCAL4 HS6ST2 ICAM1 IGDCC4 IHH IL18R1 IL22RA1 IQGAP2 ITGA1 ITPKA JAG2 KCNK1 KRT13 KRT7 LEPR LGALS4 LINGO3 LRRC66 MAL MAL2 MAOB MAP3K9 MEGF6 MLF1 MMP10 MUC1 MUCL3 MYH14 NCMAP NFATC2 NGEF NOS1AP NT5C1A SACK1F
Column: elife-92559-fig4-data1.xlsx-Sheet1-Unnamed_6

Genes (44): NUP210 ONECUT3 PAQR5 PARD6B PHLDA2 PKHD1L1 PLAT PLEKHA7 PLEKHB1 PPL PPP1R26 PRDM16 PREX1 PRR15L PRXL2B RASAL1 RASEF RIPOR2 RNF208 S100A14 SCARF2 SCGB1A1 SEL1L3 SEMA4D SFTPC SGPP2 SHC2 SHISA6 SLC25A48 SLC44A4 SLC4A11 SLC67A1 SLIT1 SMTNL2 SOWAHB SOX17 ST14 ST3GAL6 THSD4 TIGIT TJP3 TM4SF20 TMEM132C TMPRSS2
Column: elife-92559-fig4-data1.xlsx-Sheet1-Unnamed_7

Genes (9): TNS4 TPD52L1 TSPAN33 TTBK1 VIL1 VSTM5 WDR72 WNT7A ZDHHC23
Column: elife-92559-fig4-data1.xlsx-Sheet1-Unnamed_8

Genes (48): AGR2 ARHGAP32 BCAS1 CBLC CEACAM1 CLDN4 CLDN7 ELF3 ELMO3 EPCAM EPS8L1 EPS8L2 ESRP1 ESRP2 EXPH5 F11R FA2H FXYD3 GMDS GRHL2 INAVA JUP KRT18 KRT19 LAD1 LLGL2 LSR MLPH MST1R MUC1 NQO1 PKP3 PRSS8 PTK6 RAB25 RAPGEFL1 S100A14 S100P SDC4 SLC44A4 SPAG1 SPDEF SPINT2 ST14 STYK1 TPD52 TRPM4 TUFT1
Column: elife-92559-fig4-data2.docx-0-ABHD11

Genes (48): ANK2 AP1S2 ASPN CALD1 CDK14 CEP170 CHN1 COL15A1 CYP1B1 DDR2 DSE ECM2 EFEMP1 FAP FBN1 FERMT2 FLI1 FSTL1 GIMAP6 GREM1 GUCY1B1 HEG1 IGFBP5 JAM3 MAFB MAP1B MS4A6A NAP1L3 NUAK1 OLFML3 PLXNC1 RECK RUNX1T1 SACS SDC2 SLIT2 SPARCL1 TNS1 TRPC1 TUBA1A VCAN VIM WIPF1 WWTR1 ZCCHC24 ZEB1 ZEB2 ZFPM2
Column: elife-92559-fig4-data2.docx-1-AKT3

Genes (19): ADAM8 C1orf116 C6orf141 CDH1 CEACAM1 DAPP1 EPS8L1 F11R IRF6 LAD1 MAOA PRSS22 PRSS8 S100A14 SACK1A SDR16C5 SH2D3A TGFA TMEM45B
Column: elife-92559-fig4-data3.docx-0-RDI_LAMA3

Genes (40): ARRDC1 ATP8B2 BICDL2 C1R CLDN4 CRISPLD1 DDR1 DENND5A ENO1 EPS8L1 F2RL1 GJB3 GNG11 IFT56 LPAR2 LSR MACC1 MAGEH1 MRPS7 NAP1L2 OAZ2 OSBPL2 PKP2 POGLUT2 PRKD1 RAB11FIP1 RASSF7 SCPEP1 SH3YL1 SLC25A4 SLC47A1 SMARCD3 SOWAHB SSH3 ST14 TFPI2 TMEM139 TMEM160 TPRG1L TTC28
Column: elife-92559-fig4-data3.docx-1-MARVELD3

Paper: PMC10994661
